Source: Rummagene, which extracts columns of genes from supplementary tables. Genes are given as human symbols even where the study used another organism, and not in the table's order.

Genes (21): PLEKHG5, COL4A1, NRP2, ADM, HHEX, ITGAV, TIE1, FGFR4, TRAF1, VEGFC, OS9, STAT3, PREX1, CALCRL, HSPG2, COL18A1, RHOB, PTPRB, RB1, MMP2, RAMP2
Column: pone.0110871.s010.xlsx-3D_TIME_positive-profile_16
Caption: 245 genes in the positive and negative regulation of angiogenesis in STEM clustering, respectively (**Table S10**)  Significant temporal profiles by defined gene sets of positive and negative regulation of angiogenesis in 2D fibronectin and 3D type I collagen. (XLSX)  Click here for additional data file

Genes (12): TIE1, RB1, COL4A1, HSPG2, STAT3, ID1, MMP2, HHEX, THBS3, ANTXR2, IL6ST, ITGAV
Column: pone.0110871.s010.xlsx-3D_TIME_negative-profile_16

Genes (20): OS9, COL4A1, SDC4, FOS, FGFR4, ID1, TP53, RHOB, VEGFC, MMP2, ABL1, CD34, RAMP2, HIF1A, ADM, ITGAV, HSPG2, EDN1, SHC1, EFNA1
Column: pone.0110871.s010.xlsx-2D_TIME_positive-profile_16

Genes (15): ID1, TNFRSF11B, SERPINE1, MMP2, ITGAV, CCL2, IL6ST, TP53, HSPG2, ANTXR2, COL4A1, FOS, TGFBR2, PDGFB, TGFBI
Column: pone.0110871.s010.xlsx-2D_TIME_negative-profile_16

Genes (13): RGCC, COL4A1, MMP2, MYO1E, PLOD1, SERPINH1, COL27A1, FGFR4, RAMP2, HSPG2, ITGAV, NFKB2, PPIB
Column: pone.0110871.s007.xls-Condition_2-Genes_in_GO_0030198; pone.0110871.s007.xls-Condition_2-Genes_in_GO_0043062
Caption: and 16 in Figure 2B by the maximum uncorrected intersection p-value as 0.005 in **Table S7**  Comparisons of significant profiles in 2D fibronectin and 3D type I collagen. (XLS)  Click here for additional data file

Genes (17): RHOB, VEGFC, VASH1, RHOJ, ADM, MYO1E, MMP2, HSPG2, ITGAV, CDH13, NOTCH4, PECAM1, RGCC, COL4A1, ISL1, EPHA2, RAMP2
Column: pone.0110871.s007.xls-Condition_2-Gene_in_GO_0001944

Genes (14): RGCC, ISL1, VASH1, ADM, CDH13, MMP2, RHOB, VEGFC, ITGAV, COL4A1, HSPG2, EPHA2, RAMP2, NOTCH4
Column: pone.0110871.s007.xls-Condition_2-Gene_in_GO_0001525

Genes (15): RAMP2, COL4A1, HSPG2, NOTCH4, ISL1, RGCC, ITGAV, CDH13, MYO1E, ADM, EPHA2, RHOB, VEGFC, MMP2, VASH1
Column: pone.0110871.s007.xls-Condition_2-Genes_in_GO_0048514

Genes (16): HSPG2, RGCC, PECAM1, ITGAV, RHOB, VASH1, MMP2, MYO1E, VEGFC, EPHA2, CDH13, ADM, NOTCH4, ISL1, RAMP2, COL4A1
Column: pone.0110871.s007.xls-Condition_2-Genes_in_GO_0001568

Genes (18): TFAP2C, RGCC, NOTCH4, HSPG2, VASH1, VEGFC, COL4A1, CTHRC1, CDH13, MMP2, ITGAV, SOX7, ISL1, RHOB, RAMP2, EPHA2, FGFR4, ADM
Column: pone.0110871.s007.xls-Condition_2-Genes_in_GO_0048646

Genes (18): PECAM1, RPS6KA2, ADM, COL4A1, EPHA2, MYO1E, RHOB, VEGFC, RHOJ, ITGAV, RGCC, ISL1, HSPG2, RAMP2, NOTCH4, VASH1, CDH13, MMP2
Column: pone.0110871.s007.xls-Condition_2-Genes_in_GO_0072358; pone.0110871.s007.xls-Condition_2-Genes_in_GO_0072359

Genes (8): RAMP2, ADM, ISL1, VEGFC, VASH1, EPHA2, RGCC, RHOB
Column: pone.0110871.s007.xls-Condition_2-Genes_in_GO_1901342

Genes (30): RGCC, ARHGEF2, NOTCH4, ADM, RAMP2, TFAP2C, EPHA2, CSF1, ITGAV, ISL1, ICAM1, MAP1S, SOX7, HSPG2, RHOJ, CTHRC1, SLC12A2, RHOB, MYO1E, MMP2, COL4A1, RPS6KA2, FEZ1, JAG2, VEGFC, VASH1, CDH13, PLXNB1, FLI1, FGFR4
Column: pone.0110871.s007.xls-Condition_2-Genes_in_GO_0009653

Genes (15): FGFR4, FEZ1, RHOB, EPHA2, ISL1, RHOJ, CSF1, PLXNB1, ICAM1, RAMP2, ADM, CTHRC1, VASH1, VEGFC, RGCC
Column: pone.0110871.s007.xls-Condition_2-Genes_in_GO_0022603

Genes (35): ICAM1, PLXNB1, SOX7, RHOJ, PDE4B, RGS3, FGFR4, ARL2BP, RGCC, MBL2, CD46, CTHRC1, CDH13, NFKB2, RPS6KA2, UACA, HLA-C, RALGDS, FEZ1, ISL1, RGS20, MAP3K11, IL6ST, ITPKB, RAMP2, ARHGEF2, RASGEF1C, ADM, DDIT4, RHOB, VASH1, VEGFC, ITGAV, CSF1, EPHA2
Column: pone.0110871.s007.xls-Condition_2-Genes_in_GO_0048583

Genes (24): COL4A1, ISL1, PLTP, CSF1, MAP1S, ICAM1, MYO1E, RPS6KA2, PECAM1, DDIT4, PLXNB1, JAG2, VEGFC, VASH1, FGFR4, FEZ1, DNAH11, ITGAV, CDH13, RHOB, RGCC, EPHA2, CTHRC1, PDE4B
Column: pone.0110871.s007.xls-Condition_2-Genes_in_GO_0006928

Genes (9): F2RL1, BCAR1, DAB2, DUSP7, TNFSF10, WLS, DAPK3, DBNL, FZD4
Column: pone.0110871.s007.xls-Condition_3-Category_ID

Genes (5): MYC, GREM1, SMARCD3, NEO1, THBS1
Column: pone.0110871.s007.xls-Condition_5-Category_ID

Genes (5): TSPYL2, PREB, TNFAIP3, TRAF1, FMOD
Column: pone.0110871.s007.xls-Condition_6-Category_ID

Genes (365): SMAD3, VAV2, SRC, PAX6, PPP2R5D, AFDN, IL6R, TNFRSF12A, CCL4, TP53, PLCG1, MYOD1, ACP1, PAPPA, SPHK1, DNAJA3, CHUK, HMOX1, HHEX, CCL24, COL1A2, NOS1, JAK1, FGF10, RARA, CDH5, YES1, FGF7, C5, HIPK1, ABL1, LCK, TIMP1, MMP2, RARB, FGF3, JAK2, RHOD, COL4A1, NOS3, SFRP2, PGF, VAV3, ARHGAP22, BIRC2, F2, IQGAP1, CSF2RB, GPC4, FGF22, SHC2, EP300, SP1, CCR4, NAA11, GPC1, ARNT2, TSC2, CASP3, THBS2, ANXA3, IL1RAP, SH2D2A, ETV6, HAND2, CSNK2A1, CDKN1A, PTK2B, NRP2, HDAC5, CXCL9, HADHA, CXCR3, BTC, AGGF1, MAP3K7, MME, CFP, FRS2, CXCL10, AR, PTGS2, FGFRL1, PRKD1, RAP1A, RB1, MSN, RHOB, PTCH1, PLXNA1, IGFBP7, TNFRSF1A, CAV1, GATA2, MEF2C, CCL8, COL4A6, COL4A4, CTSG, THBS1, F10, SPARC, C6, PTPN6, EDNRB, HDAC9, FLT4, FGFBP1, ANXA5, EFNA1, VEGFB, TWIST1, NRP1, HDAC1, FGF16, MYH9, VEGFA, EZR, MEF2A, STAT1, PTGIS, P2RY2, F8, C3AR1, NTRK2, ARHGAP24, DLL4, COL1A1, CDKN2A, PLEKHG5, STAT3, NCOR2, CXCL13, HOXA5, CD44, CCR2, C3, VHL, FAS, EGFR, IKBKG, FGFR3, MMP9, FGF9, HSPA5, HIPK2, IKBKB, FGFR2, GRB2, PSMA7, TNFSF12, CCL13, SYK, PIK3R1, CDK6, LEF1, CALCA, HIF1A, TP73, MMP7, VHLL, KISS1, A2M, PREX1, PML, SHB, PRKCD, MBP, RUNX1, SDC2, TGFB1, HSPG2, CSTA, TNF, FGF4, VCAN, NFATC4, ANGPT4, CCL15, CREBBP, SDC1, CBL, SDC4, RHOC, API5, MED1, PZP, ANGPT1, GATA4, CCN2, CCR5, EGLN3, DPP4, MAPK1, HEY1, RELA, CXCL5, OS9, TIE1, FGF20, F3, CCR1, TPI1, E2F1, IGF1R, PTPN3, PTPRB, FGF23, C5AR1, MMP26, DOK4, COL4A5, TRAF6, FGF5, FGF18, BCL2, APEX1, AQP1, BDKRB2, CFLAR, EGLN1, EPHB2, ALK, CDC42, HDAC4, CXCL1, ARHGEF4, PRKD2, CD34, CTSH, CTNND2, COL18A1, FLT1, ITGB3, MYC, GATA6, MAPK9, CCL5, EDN1, ERN1, CCND1, CCL7, APP, RECK, CANX, SPHKAP, BDNF, SSX4, IL1R2, CEBPB, RASA1, GRB14, SDC3, FASLG, JUN, FYN, LCN2, PRTN3, CCL26, VEGFC, HIF3A, ADM, AREG, PF4, FOS, RPS6KC1, IL1A, UTS2, RAC1, CBX5, TIMP3, ANGPTL3, RASIP1, MMP10, FGF17, VTN, TRAF1, ARNT, GC, HMGA1, ITGA5, SHC1, IL1R1, TUBB, KDR, COX5A, ITGAV, AKT1, HIF1AN, CTSB, F5, PPP2CA, WNT5A, BTG1, GPC3, CX3CL1, CALCRL, PTPN11, FGF8, AKT2, ACKR1, PTK2, FN1, BMX, CCNA2, FGFR1, AGTR1, RHOA, CXCL11, TRAF2, RAPGEF3, CCL3, EPO, TNXB, IL1B, FGFR4, TEK, EPHA1, FGF2, CHRNA7, CTNNB1, MAPK8, UTS2R, COL4A2, FIBP, LTA, MDM2, S100A13, SMAD2, FGF19, COL4A3, PLG, ANGPTL1, CASP7, MTA1, PAX2, CXCL8, SEMA3F, FGF6, CASP8, HAPLN1, CX3CR1, MAPK3, FZD5, TNIP2, CXCL6, RAMP2, THBD, ZBTB16, TFPI, HSP90AA1, CCL11, ADCY6, ANGPT2, FGF1, TNFRSF25, RACK1, ADAMTS1, TSC1, VEGFD, RRAS, ERAP1, CCR3, SRF, FRS3
Column: pone.0110871.s001.xls-367_nodes-Supplementary_Table_S1_Proteins_and_interactions_in_positive_regulation_of_angiogenesis
Caption: angiogenesis. The PIN of positive regulation of angiogenesis comprises 367 proteins and 1,972 interactions (**Table S1**)  Proteins and interactions in positive regulation of angiogenesis. (XLS)  Click here for additional data file

Genes (243): PF4, TFPI, TGFBI, PTEN, PRKACA, TP53, OSM, PLAUR, DCN, FOXO1, SERPINB2, HDAC1, CALR, MAPK7, CCL2, IGFBP7, JUN, INS, ANGPT2, THBD, CTNNB1, TGFBR1, PRKCA, CXCL8, LIMK2, BAIAP2, F12, ZBTB16, SERPINA5, LDLR, SRC, FOS, MAGI1, CCL5, APP, TGFB1, FGF2, CASP8, CCR5, VLDLR, NPPA, TSC2, ITGAV, CCR3, EWSR1, FYN, RACK1, RHOC, AGPAT5, CCL7, COL1A1, MAGI3, YY1, NCOR2, THBS1, THBS2, CDH1, VWF, GHRL, MYOC, FBLN2, TWIST1, LCK, SPARC, MMP1, NPR3, RB1, ACKR1, CNMD, MDM2, NR4A1, IL6ST, TIE1, GATA2, PDGFB, ITGB1, IRF3, F10, CHID1, ITGA4, PLAU, CSNK2A1, PHYHIP, CCL11, MEIS1, MED1, CD47, LEP, TNFSF10, CCL8, CCND1, NPPB, SERPINF1, TNFRSF1A, CCR2, CCL13, HABP2, PIK3R1, HHEX, VTN, PTPRM, TP73, EZR, FASLG, MEF2A, MATN2, ARNT, KRIT1, THBS3, PROC, MMP9, GTF2I, PRKG1, MFAP2, APOH, SRGN, ROCK1, USH2A, JAK2, SMAD2, MSN, COL4A2, PTK2, RAP1A, CORO1A, ITGB3, CD36, RUNX3, TNF, CXCL10, SAA1, HRG, ITGA3, CCR1, HOXA5, CDC25A, TP63, PTPN11, SERPINA1, CASP3, PBX1, COL4A3, MEF2C, RELA, ITGB1BP1, HDAC5, BMP3, CXCR3, LIF, TNFAIP6, TGFBR2, AKT1, MAPK8, MMP2, SRF, DPP4, RHOA, LPA, EGR3, CERT1, IGFBP3, COL4A1, ANXA2, EP300, MYC, SMAD4, MEF2D, SP1, THBS4, ANTXR2, EIF4E, SERPINE2, PDPK1, AR, ADGRB1, CCR10, JAG1, PRKD1, NF1, MMP3, PLG, MAP2K5, LIMK1, LRP1, FOXO4, MMP8, VCAN, LAMB3, STAB1, ANGPT1, MAPK14, SDC2, ROCK2, NPR1, F2R, TNFRSF6B, KNG1, STAT1, MBP, PML, COL7A1, PIN1, BAIAP3, AMOT, TEK, TNFRSF11B, F2, HRAS, SCARB2, GRB2, NPY, GFAP, KLF4, SMAD3, PLAT, PDE4A, STAT3, SLPI, CTSG, CREBBP, MAPK11, SPP1, IGFBP5, PDE3B, RARA, AKT2, PTP4A3, FGA, GATA6, CBX5, MMP7, ARRB1, MAPK3, FAS, EPOR, HSPG2, SERPINE1, FURIN, ACE2, KLK3, FN1, ESR1, CDKN1A
Column: pone.0110871.s002.xls-245_nodes-Supplementary_Table_S2_Proteins_and_interactions_in_negative_regulation_of_angiogenesis
Caption: S1; the PIN of negative regulation of angiogenesis comprises 245 proteins and 1,154 interactions (**Table S2**)  Proteins and interactions in negative regulation of angiogenesis. (XLS)  Click here for additional data file

Genes (110): MAPK8, HDAC1, EZR, TFPI, PLG, COL4A1, THBD, PTK2, PTPN11, EP300, AKT2, PIK3R1, CCR3, F2, RHOA, MEF2C, SDC2, CXCL10, GATA2, IGFBP7, CCL11, JAK2, GRB2, SMAD2, FASLG, CCL7, FAS, HHEX, PF4, CBX5, MSN, ARNT, CCND1, CCL5, CCR1, SRC, GATA6, HDAC5, FYN, ZBTB16, RELA, PRKD1, MYC, HSPG2, RACK1, TSC2, COL4A3, MEF2A, TP53, TGFB1, STAT1, CCL13, THBS2, CSNK2A1, CCR2, RHOC, CASP3, TNF, TEK, FGF2, COL1A1, CXCL8, CXCR3, MED1, AKT1, CCR5, ITGAV, MDM2, JUN, VCAN, TIE1, COL4A2, VTN, RB1, AR, APP, RAP1A, NCOR2, CASP8, CREBBP, RARA, PML, DPP4, SP1, FOS, MBP, FN1, STAT3, CDKN1A, SRF, MAPK3, HOXA5, ACKR1, ANGPT1, CCL8, SMAD3, MMP2, MMP7, CTNNB1, THBS1, LCK, TWIST1, TNFRSF1A, CTSG, ANGPT2, MMP9, F10, SPARC, ITGB3, TP73
Column: pone.0110871.s002.xls-repeated_proteins-Protein_name

Paper: PMC4199761
